Gene lists read by software from the paper's tables and supplementary files (Rummagene). Names were converted to human gene symbols, whatever the organism studied; row order is not kept.

Genes (10): CCL2, CXCL10, GBP5, NNAT, OASL, PROX1, ROBO1, SEMA3B, SLC38A5, TGFB2
Column: DataSheet1.pdf-8-Gene

Genes (26): ACTN2, APCDD1L, CACNG8, CCDC152, CLMP, COL8A2, DDR2, DSP, DUSP4, EPS8, ERC2, GFPT2, IGF2BP1, INPP4B, NNAT, PEG3, PLPP4, PLPP7, PRKG1, PROX1, RIMS1, ROBO1, SEMA3B, SLC1A1, SLC38A5, TWIST2
Column: DataSheet1.pdf-9-Gene_Name

Genes (45): ABCA4, ADRB1, BDKRB2, CCDC178, CCL2, CCND2, CD101, CD300A, CHRNA1, CMPK2, CPA3, CREG2, CTSS, CXCL10, CYTL1, EPSTI1, FAXC, GBP4, GBP5, GYPC, HHAT, IFI6, IFIT1, JAK3, KIAA1217, LARGE1, LGALS3BP, MAF, MAMDC2, MSX1, MX1, OAS2, OASL, PCDH1, POPDC1, RCSD1, RGS9, SERPINA5, SOD2, SRPX2, SUSD5, TGFB2, TSPAN2, UNC5A, ZNF365
Column: DataSheet1.pdf-10-Gene_Name

Genes (44): ABCA1, ADAM19, AMPD3, ANGPTL4, C1QA, CCDC9B, CDKN2A, CEACAM1, COL4A1, DIPK2B, EFNB1, EPHB1, ERBB4, F2RL3, FHOD3, GBX2, GNA14, GRAP2, GRIK4, HTR1D, ICAM1, ITGB2, LCP2, LILRA5, LTB, N4BP3, NEDD9, NEURL3, NUAK2, PLEK, POU2F2, PTPRN2, RIPK3, SMIM43, SPI1, TAPBP, TGFBI, TIMP3, TMEM217, TNFRSF10C, TNFRSF4, TRPV2, VAT1L, XAF1
Column: DataSheet1.pdf-11-TPD52L1

Paper: PMC11303203
